Paper: PMC13692995
Source: Rummagene, which extracts columns of genes from supplementary tables. Genes are given as human symbols even where the study used another organism, and not in the table's order.

Column: v1.xml-Table_2-Primer
Genes (6): TWIST1, ZEB1, SEC24D, C6orf89, ZEB2, SNAI2

Column: v1.xml-Table_3-Primers
Genes (6): SEC24D, SEC24B, SEC24C, SEC23B, BRAP, TSG101
